Paper: PMC11173393
Gene lists read by software from the paper's tables and supplementary files (Rummagene). Names were converted to human gene symbols, whatever the organism studied; row order is not kept.

Column: molecules-29-02712.nxml-Table_1-Floral_Fragrance_Application_Evaluation
Genes (9): C12orf57, C2, C3, C4A, C5, C6, C7, SUPT20H, XPR1
